Paper: PMC5963076
Source: Rummagene, which extracts columns of genes from supplementary tables. Genes are given as human symbols even where the study used another organism, and not in the table's order.

Column: 13024_2018_254_MOESM3_ESM.xlsx-Sheet1-Unnamed_1
Caption: analyses of key members of AD modules identified transcriptional regulators (Additional file 8: Figure S**3**)  Table S3. Identification of potential transcriptional regulators of mouse microglial modules. (XLSX 13 kb)
Genes (24): BMAL1, CREB1, EGR1, ETS1, FOXM1, FOXO3, HIF1A, IRF1, IRF4, IRF8, IRX3, JUN, MYC, NR0B2, PAX5, RXRA, SALL4, SP1, SP3, STAT1, STAT3, USF1, USF2, VDR

Column: 13024_2018_254_MOESM6_ESM.xlsx-Sheet1-Unnamed_1
Caption: Although GWAS of AD patients has identified causative immune gene polymorphisms in AD [34, 5**6**]  Table S6. Top AD risk genes in Blue, Magenta and Yellow AD-associated microglial modules. (XLSX 22 kb)
Genes (247): ABCA1, ABCB9, ABI3, ACOXL, ACP2, ACRBP, ADAM10, ADAMTS14, ADRA2A, ALCAM, AMPH, ANKH, ANKRD33B, AP1B1, AP2A2, APBB3, APOE, APP, ARHGDIB, ARHGEF7, ASB7, ATP13A2, AURKA, BATF3, BCKDK, BCL9L, BIN1, C16orf95, CACNA1C, CACNA1S, CADM1, CAMTA2, CAT, CAV2, CBX3, CCDC38, CD300LB, CDC26, CDH4, CDK1, CDK6, CKAP2, CMTM7, CNN2, CNST, COMMD1, CORIN, COX7A2L, CRYBB3, CSNK2B, CSTF1, CUX1, CUX2, CXCL10, CXCL9, DCT, DDB2, DDHD1, DDX41, DEXI, DLEU7, DLGAP2, DNAJB13, DOCK8, ECH1, EML4, ENGASE, EPAS1, ESRRG, FAM114A1, FGF1, FIG4, FN1, FOXK1, GAL3ST4, GAS7, GBP6, GLIPR2, GLIS3, GPR155, H4C16, HAAO, HARS2, HDAC9, HIP1, HLA-DQA1, HLA-DQB1, HLA-DRB5, IDH2, INCA1, ING4, INPP5K, IPMK, KBTBD4, KCNK10, KCTD2, KIAA1143, KIAA1217, KIAA1671, KIF21B, KPNB1, L3MBTL2, LAPTM5, LDB2, LGALS4, LPAR5, LRGUK, LRRC32, LTC4S, MADD, MAPKAPK2, MBLAC1, MBP, MCFD2, MCM7, MED12L, MED24, MEPCE, MFAP3, MGAT4B, MGAT5, MGMT, MICAL3, MINK1, MITF, MRPL27, MRTFB, MS4A3, MS4A4E, MTMR11, NOB1, NRG2, NRP2, NSL1, OAS1, OAS3, OPALIN, OSM, OTULINL, P2RY12, PAPSS1, PARD3B, PBK, PDE4B, PDS5A, PF4V1, PFKFB3, PHACTR2, PHF2, PHF21B, PICALM, PIP4K2A, PLCG2, PLD2, PLD5, PLEKHA1, PNPLA2, PRKAG2, PRKCA, PRKCH, PRKD3, PROX2, PSMB1, PSMC3, PTEN, PTPN21, PURA, QPCT, R3HDM2, RAB3IL1, RAC1, RAI14, RAPGEF5, RASSF5, RFTN1, RFX4, RGS16, RHOF, RNF167, RNF43, RORA, RPAIN, RPN1, SCARA5, SCTR, SDF2L1, SDHB, SDK1, SDK2, SF3B4, SH3BGR, SH3PXD2A, SHROOM3, SIPA1L1, SKI, SLC1A3, SLC23A2, SLC25A11, SLC31A1, SLC39A13, SLC43A2, SLC45A3, SLC9A8, SNRPF, SNX5, SORL1, SP1, SPAG7, SQSTM1, ST3GAL1, STX3, TAF6, TANC2, TATDN3, TBC1D1, TBP, THADA, THSD1, TMCO6, TMED3, TMEM120B, TMEM163, TMEM37, TMEM42, TRAPPC14, TREML2, TRIM35, TRPM6, TRPS1, TSPAN4, UAP1, VAC14, VPS35L, WDR55, WWC2, WWOX, XRCC5, YDJC, ZFP3, ZFP64, ZKSCAN1, ZMAT2, ZMIZ1, ZNF3, ZNF32, ZNF426, ZNF652

Column: 13024_2018_254_MOESM5_ESM.xlsx-Sheet1-turquoise
Caption: Although GWAS of AD patients has identified causative immune gene polymorphisms in AD [34, **5**]  Table S5. Enrichment analysis of GWAS-identified human AD-risk genes in mouse microglial modules. (XLSX 22 kb)
Genes (87): ACAN, ACE, ACER2, ADAM30, ADAMTSL5, AGXT2, ALPK3, ALX4, APOA4, APOA5, ATP5PD, ATP8B4, AZGP1, BANF2, C1QTNF4, C1orf87, CCDC83, CEL, CHADL, CHRNA2, CHRNA9, CHRNE, COG4, COL23A1, COL24A1, COXFA4L2, CRYBB2, CST11, CTLA4, CTRB2, CXCL6, CYP21A2, DNAJC5B, ELF5, EPHA1, ERG, ERP27, FOXL1, GALP, GDF3, GLP2R, GPHB5, HLA-DRB5, HOXD3, KRT79, LTBP2, LY6G5B, MCF2L, MRPS10, MYOM2, NALF1, NLRP7, NODAL, NRG1, NUDT15, NXPH4, OAZ3, OR10K2, OR2AK2, OR2L13, OR2T8, PCSK4, PPP1R1C, PTK2B, RAPSN, RASGEF1C, RPH3A, RPS6KL1, RYR1, SCN4A, SDCBP2, SGCZ, SIGLEC15, SLC2A13, SPINDOC, TBXA2R, TMEM121, TMPRSS11B, TNXB, TSBP1, TSPO2, TTC23L, WFDC10A, WFDC2, WWP2, XKR9, ZNF366

Column: 13024_2018_254_MOESM5_ESM.xlsx-Sheet1-blue
Genes (128): ABCA1, ABCB9, ABI3, ACP2, ACRBP, ADAM10, ADRA2A, AMPH, AP1B1, AP2A2, ARHGDIB, ASB7, ATP13A2, BATF3, BCKDK, BCL9L, BIN1, CACNA1C, CAMTA2, CAT, CAV2, CBX3, CDC26, CDH4, CMTM7, CNN2, CSTF1, DDB2, DEXI, DNAJB13, DOCK8, ECH1, ENGASE, FIG4, FOXK1, GAL3ST4, GLIS3, GPR155, H4C16, HARS2, IDH2, ING4, INPP5K, IPMK, KBTBD4, KCTD2, KIAA1143, KIF21B, KPNB1, L3MBTL2, LAPTM5, LDB2, LGALS4, LPAR5, LTC4S, MADD, MBLAC1, MCFD2, MCM7, MED12L, MED24, MEPCE, MFAP3, MGAT5, MICAL3, MRTFB, NOB1, NRG2, NSL1, OTULINL, P2RY12, PAPSS1, PARD3B, PDS5A, PF4V1, PHACTR2, PHF2, PHF21B, PICALM, PIP4K2A, PLCG2, PNPLA2, PRKCA, PRKD3, PROX2, PSMC3, PTEN, PURA, RAB3IL1, RAC1, RAPGEF5, RASSF5, RFX4, RNF167, RPAIN, RPN1, SDHB, SH3PXD2A, SIPA1L1, SKI, SLC1A3, SLC25A11, SLC39A13, SLC43A2, SNX5, SORL1, SP1, SPAG7, TAF6, TANC2, TATDN3, TBP, THADA, THSD1, TMEM37, TRAPPC14, TRIM35, TSPAN4, VPS35L, WWC2, XRCC5, ZFP3, ZKSCAN1, ZMIZ1, ZNF3, ZNF32, ZNF426, ZNF652

Column: 13024_2018_254_MOESM5_ESM.xlsx-Sheet1-brown
Genes (102): ALKBH8, ANKHD1, ATG5, ATXN1, BPHL, CANX, CBX5, CD46, CDR2L, CEBPZ, CELSR1, CENPO, CEP135, CLEC16A, CNPY4, CRTC3, CRY2, CSNK1A1, CSTPP1, CTTNBP2, DTWD2, ELL, EML5, FAM193B, FBLN5, FERMT2, FGD4, FOXN3, FTO, GOLIM4, GPR176, HACL1, HNRNPA2B1, HNRNPL, ICA1, INPP4B, KANK4, KIF15, MAP3K2, MAP4K5, MBNL1, MEF2C, MEGF10, MFF, MGA, MMAA, MTAP, MTSS2, N4BP2, NAA40, NCOA1, NEDD9, NEK3, NR2E1, OAZ2, OSBPL1A, PAIP2B, PARP16, PAX3, PHKB, PHOSPHO1, PIP4P2, PRICKLE2, PRKCB, PROX1, PTPRM, PTPRS, RDH13, RECK, RGS5, RIC8B, SCRN3, SDC2, SECISBP2L, SEMA5A, SERPINB5, SLC4A4, SLC9A9, SMYD3, SNX1, SV2A, TBC1D7, TDRKH, TEK, THRA, TICAM2, TMED7, TMEM106B, TMEM175, TP53INP1, TRAM1, TRPM7, USP33, USP8, VPS13B, WARS2, WDR47, XPO4, YLPM1, ZCWPW1, ZNF438, ZNF560

Column: 13024_2018_254_MOESM5_ESM.xlsx-Sheet1-yellow
Genes (80): ANKH, APOE, APP, ARHGEF7, AURKA, C16orf95, CACNA1S, CADM1, CCDC38, CD300LB, CDK1, CKAP2, CNST, COMMD1, CORIN, COX7A2L, CRYBB3, CSNK2B, CUX1, CUX2, DDHD1, DDX41, DLEU7, EML4, EPAS1, FAM114A1, FGF1, FN1, HAAO, HDAC9, HIP1, HLA-DQA1, HLA-DRB5, INCA1, KIAA1217, KIAA1671, LRGUK, LRRC32, MBP, MGAT4B, MGMT, MINK1, OAS1, OPALIN, PBK, PLD2, PLD5, PLEKHA1, PRKAG2, PRKCH, PTPN21, QPCT, R3HDM2, RAI14, RFTN1, RHOF, RNF43, RORA, SCARA5, SCTR, SDF2L1, SDK1, SDK2, SF3B4, SH3BGR, SHROOM3, SLC45A3, SNRPF, STX3, TMCO6, TMED3, TMEM120B, TMEM163, TMEM42, VAC14, WDR55, WWOX, YDJC, ZFP64, ZMAT2

Column: 13024_2018_254_MOESM5_ESM.xlsx-Sheet1-green
Genes (42): ADAMTS5, APOM, BEST1, BFSP1, BSPRY, C4BPA, CARTPT, CCDC116, CIITA, COL25A1, DND1, DPPA3, DSG2, GP1BA, GRID1, GRIN3B, GUCY1B1, HPD, IL19, IL2RA, KCNG3, KRT4, LIPC, LIPG, MARK2, MEGF11, MS4A4E, NLRP4, PAX8, PGF, PHACTR1, PILRB, PPFIA2, PRLR, SLC4A9, SMOC2, SNAI1, STYK1, SYNPR, SYTL2, TBATA, ZFHX4

Column: 13024_2018_254_MOESM5_ESM.xlsx-Sheet1-red
Genes (49): ACSM2A, ACTR10, AKAP13, ANKIB1, AP3B1, ARHGEF3, ATP8B1, AVL9, BAZ1A, CALCRL, CAV1, CD2AP, CLVS1, DLG2, DNAJB6, DTWD1, EML6, FAM133B, FCF1, IK, IL15, MIER1, MORC3, NFE2L3, NOTCH4, OR2AK2, PCSK5, PGGT1B, PHF20L1, PLA2G4A, PLAGL1, PPFIA1, PSMA4, PTPN12, RABEP1, RAPGEF2, RPE, RRBP1, RSBN1L, SHOC2, STK3, TLE4, TMEM168, TRIM5, TRIP12, UBA6, USP15, WDR36, XYLT2

Column: 13024_2018_254_MOESM5_ESM.xlsx-Sheet1-black
Genes (36): ARMC7, ATP10D, BTNL2, CHL1, CNTN5, CPA6, CXCL11, DMTF1, FBXL14, FPR1, GBP6, HBEGF, IL34, IQGAP2, KBTBD2, KCTD12, MAPRE2, MS4A4E, MS4A6A, NMUR1, NR1H3, OAS1, PDE11A, PDE1A, PSMA3, RAP1GAP2, RGS4, RNF114, SF3B3, SH3YL1, TG, TMEM132E, UBAP1, VAV3, XKR8, ZYX

Column: 13024_2018_254_MOESM5_ESM.xlsx-Sheet1-pink
Genes (39): ADAMTSL3, ARHGAP1, CD151, CDKAL1, CPPED1, DDR2, DECR2, DIS3L2, EDNRA, EIF4EBP3, FGF7, FKBP1A, FKBP8, GPX4, H1-5, ISYNA1, MAPK8IP1, MME, MON2, MRGPRF, NFATC4, NQO1, NYNRIN, PFN1, PPP1R14C, PTPRT, RAB11B, RAB11FIP3, REEP6, RGMA, SHMT2, SLC35A4, SLC37A1, SNX19, SNX29, SSBP4, VGLL4, ZNF444, ZNF609

Column: 13024_2018_254_MOESM5_ESM.xlsx-Sheet1-magenta
Genes (40): ACOXL, ADAMTS14, ALCAM, ANKRD33B, APBB3, CDK6, CXCL10, CXCL9, DCT, DLGAP2, ESRRG, GAS7, GBP6, GLIPR2, HLA-DQB1, KCNK10, MAPKAPK2, MITF, MRPL27, MS4A3, MS4A4E, MTMR11, NRP2, OAS1, OAS3, OSM, PDE4B, PFKFB3, PSMB1, RGS16, SLC23A2, SLC31A1, SLC9A8, SQSTM1, ST3GAL1, TBC1D1, TREML2, TRPM6, TRPS1, UAP1

Column: 13024_2018_254_MOESM5_ESM.xlsx-Sheet1-purple
Genes (40): APOBEC2, ARC, BTBD16, BTN1A1, C1RL, CASS4, CD33, CHST15, DMTF1, DOCK4, DOK3, DOP1B, DPP10, EFHD2, ELMO1, F13A1, FHIT, FSCN1, HMBOX1, LRRC25, MLPH, MS4A6A, NUP88, OSBPL10, P2RY13, PLCL2, PRKD2, RASGRP4, SLC13A3, SMPDL3B, SMUG1, STBD1, TAS2R41, TMEM132D, TRIT1, TSC22D4, TSHZ2, TUBB2A, USP10, ZNF710

Column: 13024_2018_254_MOESM5_ESM.xlsx-Sheet1-greenyellow
Genes (19): AP4M1, AUH, BAG5, CCNY, CLCC1, COPS6, GTF2H5, GTF3C5, GTPBP8, H2BC13, NDUFA2, NT5C, POLR2E, POLR2L, PPIB, RANGAP1, RFC5, SERAC1, SLC35C1

Column: 13024_2018_254_MOESM5_ESM.xlsx-Sheet1-tan
Genes (34): ABCE1, AKR1E2, ANAPC10, C1QBP, CCDC112, CIAO2A, CISD1, COPS2, DDAH1, EID2B, EPS15, GNPNAT1, GRIA4, LACTB2, MAPK1, MED4, MPHOSPH10, MRPL16, MRPL9, MTCH2, NDUFA9, NUP160, PHB1, PITPNA, PSMG1, STYX, SYPL1, TMEM60, TPM1, TRIP4, TTC8, ZC3H14, ZMAT3, ZSCAN21

Column: 13024_2018_254_MOESM5_ESM.xlsx-Sheet1-salmon
Genes (24): ADAMTS20, AGBL2, ANTXR1, CDRT4, CSMD1, CSTL1, DNAAF11, DYSF, FSIP1, GRIK2, IQCK, KIF24, LRRN2, MARCHF4, MORN1, PCDH15, PLCH1, PRKD1, SCG5, SOX6, TEAD1, TRPM3, VIT, WDR31

Column: 13024_2018_254_MOESM5_ESM.xlsx-Sheet1-cyan
Genes (31): ADCY3, ADK, ADSS2, BCAR1, BMS1, ENTPD7, EZH2, FBXL17, FKBP9, GAK, GALK2, GPRC5B, ITGB3, KIF13B, KIF1C, MARCHF2, MCEE, NAV1, PIP5K1C, RASGRP3, SAP18, SCARA3, SLC35D1, SNX3, SPATA7, STAG3, SUGT1, TLN2, TPCN2, TSPAN5, ZNRF3

Column: 13024_2018_254_MOESM5_ESM.xlsx-Sheet1-midnightblue
Genes (21): CCDC25, CHD1, DTNB, ETF1, FNBP4, FPR2, GBP5, GBP6, IL17RD, MAFK, MYBPC3, P2RY14, PATL1, PLEKHF2, RASAL1, SBNO2, SDAD1, SMOX, TET2, TREML4, WAC

Column: 13024_2018_254_MOESM5_ESM.xlsx-Sheet1-lightcyan
Genes (23): AKAP6, ANK3, ARMC3, CAMK4, CLU, CRMP1, DNER, DTX1, DYRK3, EPHX2, GRIA1, HUNK, NEGR1, NRXN1, NTM, PCDH9, PPP1R16B, PTPRN2, RGS9, SEPTIN3, SHANK2, SYNE1, TCERG1L

Column: 13024_2018_254_MOESM5_ESM.xlsx-Sheet1-grey60
Genes (14): AMHR2, DACH1, EGFR, GDF15, MYT1L, NGEF, SCN2B, SEC16B, SMOC1, SVOP, SYT1, TBKBP1, TMEM184A, VSTM2L

Column: 13024_2018_254_MOESM5_ESM.xlsx-Sheet1-lightgreen
Genes (12): ANKRD11, CSNK1G1, CUL1, EP300, ERICH1, EXOC2, KDM2A, NFAT5, OR2L13, PSMC6, STAC3, VPS13D
